Paper: PMC3766266 (part 8 of 105)
Gene lists read by software from the paper's tables and supplementary files (Rummagene). Names were converted to human gene symbols, whatever the organism studied; row order is not kept.

Column: 1476-4598-12-70-S2.xlsx-Wang_13_up-Gene_ID
Genes (944): AATF, ABCB7, ABCC1, ABCE1, ACAA2, ACACB, ACO1, ACTL6A, ACY1, ADAMTS3, ADGRA3, ADM, ADSL, AGO2, AHCY, AHSA1, AIFM1, AIMP2, ALDH1A2, ALDH1B1, ALDOA, ALG3, ALG8, ALK, ALOX12B, AMH, ANP32A, ANP32B, ANP32E, AP2S1, APEX1, APRT, ARAF, ARHGAP29, ARMC6, ASCL1, ASS1, ATF5, ATIC, ATP13A3, ATP1B3, ATP5MC1, ATP5ME, ATP5MJ, ATP5PD, ATP5PF, ATP6V0A2, AURKA, AURKB, BAG5, BAMBI, BANF1, BAX, BAZ1A, BCKDHA, BID, BIRC5, BLM, BMP7, BOLA2, BOP1, BRCA1, BRCA2, BRMS1, BTF3, BUB1, BUB1B, BYSL, C17orf75, C1QBP, C2CD2, CABP1, CAD, CALCB, CAMKK2, CAPRIN1, CBS, CCDC85B, CCDC86, CCNA2, CCNB1, CCNB2, CCNE1, CCNF, CCNH, CCT2, CCT3, CCT4, CCT5, CCT7, CCT8, CDC20, CDC25A, CDC25C, CDC45, CDC6, CDH2, CDK2, CDK2AP1, CDK4, CDKN3, CDT1, CEBPZ, CENPA, CENPE, CENPF, CHAF1A, CHEK2, CHERP, CHRDL1, CIAPIN1, CIT, CITED1, CKAP5, CKB, CKS2, CLK2, CLNS1A, CLP1, CLPP, CNBP, CNOT1, CNPY3, COMMD4, COPE, COX11, COX4I1, COX5A, COX6B1, COX7B, CPNE1, CPZ, CRABP1, CRYM, CSE1L, CSNK2A2, CSRP2, CSTF3, CUX2, CYB561D2, CYB5B, CYFIP1, CYP2E1, DAD1, DAP3, DCAF11, DDB2, DDN, DDR2, DDT, DDX1, DDX10, DDX11, DDX19A, DDX19B, DDX27, DDX39A, DDX49, DGKZ, DHFR, DHODH, DHX15, DHX9, DKC1, DLGAP5, DLX5, DNASE1L2, DNMT1, DNPH1, DOLPP1, DRD4, DUSP4, DUT, DYRK3, E2F1, E2F3, E2F5, E2F6, EBP, ECD, EEF1B2, EEF1D, EEF1G, EEF2, EFS, EHMT2, EIF2B2, EIF2B5, EIF2S1, EIF2S2, EIF3F, EIF3G, EIF3H, EIF3K, EIF3M, EIF4EBP1, EIF4G1, EIF5, ELK1, ELOB, ELOC, EMD, EMILIN1, ENO1, ENTREP3, ERCC1, ERCC2, ERG28, ERH, ESPL1, ESRRA, ETF1, ETFA, ETV1, EWSR1, EXO1, EXOSC2, EXOSC7, F12, FAM13A, FANCA, FANCC, FANCG, FANCI, FARSA, FASN, FAU, FBL, FBLN1, FBXO46, FEN1, FERMT2, FES, FEV, FEZ1, FIBP, FKBP4, FLAD1, FLNB, FLNC, FOXC1, FOXM1, FRG1, FTSJ1, FUBP3, FUS, FXN, FZD2, FZD6, G0S2, G3BP1, GABRA5, GABRD, GAL, GAMT, GANAB, GAPDH, GART, GCAT, GCDH, GCHFR, GCN1, GDF5, GFRA2, GGCT, GINS1, GIPC1, GJC1, GLB1L2, GLDC, GLRX, GMDS, GMPS, GNG4, GOT2, GPN1, GPR19, GPX1, GRB14, GRK5, GSPT1, GSR, GSTO1, GSTZ1, GTF2E2, GTF2F1, GTF3C2, GTPBP6, GTSE1, GYS1, H1-10, H1-2, H1-3, H1-4, H1-5, H2AC12, H2AC15, H2AC6, H2AX, H2AZ1, H2BC11, H2BC12, H2BC13, H2BC14, H2BC15, H2BC5, H3C11, H4C13, HACD2, HACL2, HADH, HADHA, HCCS, HDGF, HDLBP, HIF1A, HINT1, HIRIP3, HMGA1, HMGB2, HMGB3, HMGN1, HMMR, HNRNPA1, HNRNPA2B1, HNRNPAB, HNRNPC, HNRNPD, HNRNPL, HNRNPM, HNRNPU, HNRNPUL1, HOMER1, HOXD10, HOXD4, HOXD8, HOXD9, HS3ST1, HSBP1, HSD11B2, HSD17B10, HSP90AA1, HSPA4, HSPA9, HSPBP1, HSPD1, HSPE1, HTR7, HYAL2, IARS1, IARS2, ICA1, IDH2, IFRD2, IGBP1, IGF2BP3, IGFBP2, IGFBP6, ILF2, ILF3, IMP4, IMPA2, IMPDH1, IMPDH2, IPO5, IPO7, IRAK1, IRX5, ITIH1, JADE3, KARS1, KATNB1, KCNC1, KDELR1, KEAP1, KIF11, KIF14, KIF22, KIF23, KIF2C, KIFC1, KNTC1, KXD1, LAGE3, LAPTM4B, LARS2, LAS1L, LBR, LDHA, LDHB, LDOC1, LIG1, LIG3, LMNB1, LMNB2, LMO3, LPGAT1, LRP3, LRP5, LRRN2, LSM12, LSM14A, LSM2, LSM3, LSM4, LSM7, LTA4H, LY6H, LYPLA1, LYRM1, LYSET, MACROH2A1, MAD2L1, MAK16, MAN2C1, MANF, MAP2K2, MAPKAP1, MBD3, MCAT, MCM2, MCM3, MCM4, MCM5, MCM6, MCM7, MDK, MDN1, ME2, MED12, MEN1, METAP1, METTL1, METTL13, METTL18, MGA, MINPP1, MKI67, MMP2, MNAT1, MPHOSPH6, MPST, MRE11, MRPL12, MRPL23, MRPL28, MRPL3, MRPL33, MRPL58, MRPL9, MRPS12, MRPS27, MSH6, MT1X, MTA1, MTFR1, MTHFD1, MTHFD2, MTIF2, MTREX, MTX1, MYB, MYBL2, MYCN, MYOZ3, NAA10, NACA, NAE1, NALF2, NAP1L1, NCAN, NCAPD2, NCAPD3, NCAPH, NCBP1, NCBP2, NDC80, NDUFA2, NDUFA7, NDUFAB1, NDUFAF3, NDUFB5, NDUFB7, NDUFS3, NDUFS6, NDUFS7, NDUFS8, NDUFV1, NEDD8, NELFE, NEMP1, NGDN, NHP2, NIPSNAP1, NME2, NME4, NMU, NOAZFP, NOLC1, NONO, NOP16, NPM1, NPM3, NPRL3, NR2F1, NRGN, NSD2, NSDHL, NSMAF, NTHL1, NUBP1, NUCLEOLIN, NUP155, NUP160, NUP188, NUP210, NUP214, NUP93, NUP98, NUTF2, NXPH2, ODC1, OIP5, OR2B6, ORC1, ORC2, OSBPL1A, OXA1L, OXSR1, P2RX5, PABPC1, PAF1, PAFAH1B3, PAICS, PAQR3, PARP1, PAX3, PCCB, PCLAF, PCNA, PCOLCE, PDCD11, PDCL, PDE3B, PDGFRA, PDGFRL, PDIA6, PDS5A, PDZRN3, PER2, PES1, PFAS, PFDN6, PFKM, PFN2, PGK1, PHB2, PHGDH, PHKG2, PIGA, PIR, PKMYT1, PLA2G2A, PLK1, PLK4, PMPCA, PNN, PNO1, POLA1, POLA2, POLD1, POLD2, POLE, POLE2, POLE3, POLR1F, POLR2D, POLR2F, POLR2H, POLR2I, POLR3D, POP1, POP4, POP7, PPAT, PPEF1, PPIB, PPID, PPIF, PPM1D, PPM1G, PPM1H, PPP1CC, PPP2R2A, PPP5C, PPRC1, PRAME, PRDX2, PRDX4, PRDX6, PRIM1, PRIM2, PRKCSH, PRKDC, PRMT1, PRMT3, PRPF19, PRPF31, PRPF4, PRPS1, PRR3, PRRC1, PSMA1, PSMA3, PSMB4, PSMB5, PSMB7, PSMC1, PSMC3, PSMC4, PSMC5, PSMD13, PSMD2, PSMD6, PSMD7, PSMD8, PSME4, PSMG1, PTBP1, PTDSS1, PTGIS, PTMA, PTTG1, PTX3, PUM3, PWP1, PWP2, PYCR1, QPRT, RAB33A, RAB8A, RABEPK, RABGGTA, RAD54L, RAD9A, RAF1, RAN, RANBP1, RARS1, RBBP8, RBM14, RBM15B, RBM34, RBM4, RBMX, RBMX2, RBP4, RCN1, RECQL4, RET, RFC4, RHOBTB3, RIDA, RLIG1, RNASEH2A, RNF113A, RPA3, RPL10, RPL10A, RPL12, RPL13, RPL13A, RPL14, RPL15, RPL17, RPL18, RPL23, RPL24, RPL27A, RPL28, RPL32, RPL35, RPL36AL, RPL37, RPL38, RPL39L, RPL4, RPLP0, RPLP1, RPLP2, RPN1, RPP40, RPS10, RPS11, RPS13, RPS15, RPS15A, RPS16, RPS17, RPS19, RPS2, RPS20, RPS21, RPS25, RPS3A, RPS4X, RPS5, RPS6, RPS7, RPS9, RRAS2, RRM1, RRM2, RRP12, RRP1B, RRP9, RRS1, RSL1D1, RUVBL1, RUVBL2, RYK, SAC3D1, SAFB, SAMM50, SAP30, SART1, SCML2, SCO2, SCRIB, SDC1, SEC13, SEC31A, SENP5, SERP1, SERPINF1, SET, SF3B3, SH3GL3, SHC3, SHMT2, SIAH2, SIGMAR1, SIVA1, SIX3, SKP2, SLBP, SLC16A1, SLC18A3, SLC19A1, SLC1A2, SLC1A5, SLC25A3, SLC25A5, SLC25A6, SLC27A2, SLC29A2, SLC30A3, SLC37A4, SLC43A1, SLC4A7, SLC5A6, SLC6A15, SLC7A1, SLC7A6, SLIT1, SLN, SMAD3, SMAD5, SMARCA4, SMARCC1, SMC1A, SMOX, SNAPC1, SNAPC4, SNRPA, SNRPB, SNRPB2, SNRPD2, SNRPD3, SNRPE, SNRPF, SNRPG, SNUPN, SOCS2, SORD, SOX11, SPAG5, SPC25, SPHK2, SPON1, SPR, SPTLC2, SQLE, SRC, SRGAP2, SRRD, SRRT, SRSF1, SRSF3, SRSF6, SRSF9, SSBP1, SSNA1, SSR2, SSR4, SSRP1, ST6GAL1, STAU2, STIL, STIP1, STK24, STOML2, SUPV3L1, SYNCRIP, TAF10, TAF6L, TAF7, TARS1, TBC1D30, TBCA, TBCE, TBL1X, TBL3, TBX2, TCF3, TCP1, TEAD4, TECR, TENM4, TFAM, TFAP4, TFRC, TGIF2, THOP1, TIMELESS, TIMM17B, TIMM44, TK1, TKT, TLE3, TM4SF4, TMEM131L, TMEM158, TMEM243, TMEM97, TMPO, TMX1, TNFRSF10B, TOMM20, TOMM40, TOMM70, TOP2A, TP53, TPI1, TPX2, TRA2B, TRAIP, TRAP1, TRAPPC6A, TRIM28, TRIM9, TRIP13, TRMT1, TROAP, TSFM, TSLIG3A, TSPAN6, TSR1, TSR3, TST, TTF2, TTK, TTLL12, TTLL5, TUFM, TWIST1, TXNL1, TXNL4A, TYMS, U2AF1, UBA2, UBAC1, UBE2C, UBE2M, UBE2S, UBFD1, UBN1, UBXN1, UBXN8, UCK2, UGDH, UGT8, UMPS, UNG, UQCRC1, UQCRC2, UQCRFS1, UQCRQ, URB2, URI1, USP10, UTP18, UTP25, UTP3, VARS1, VBP1, VCAN, VDAC2, VGF, VIP, VRK1, VTI1B, WDR18, WDR43, WDR46, WDR62, WDR77, WEE1, WWC1, XPOT, XRCC3, XRCC6, YIF1A, YLPM1, YY1, ZBED4, ZC3H4, ZFPL1, ZKSCAN7, ZNF101, ZNF124, ZNF146, ZNF169, ZNF195, ZNF200, ZNF239, ZNF35, ZNF473, ZNF536, ZNF787, ZNF8, ZNF84, ZPR1, ZWINT

Column: 1476-4598-12-70-S2.xlsx-Wang_14_up-Gene_ID
Genes (946): ABCA8, ABTB2, ACO1, ACOT13, ACP2, ACVR1, ACVRL1, ADAM15, ADAM23, ADAMTS3, ADAMTSL3, ADCY3, ADCYAP1, ADH1A, ADH1B, ADH1C, ADIRF, ADORA1, AEBP1, AFF2, AGPAT2, AHNAK, AHNAK2, AHR, AKAP12, AKAP13, AKR1C3, ALAS2, ALDH1A1, ALDH1A3, ALDH3B1, ALDOA, ALOX5, ALPI, ALPL, ANG, ANGPT1, ANOS1, ANPEP, ANXA1, ANXA11, ANXA4, ANXA5, ANXA6, ANXA7, AOC3, AP3B1, APBB2, APOD, APOL1, AQP6, AQP9, ARAF, ARAP1, ARHGAP1, ARHGAP29, ARHGEF15, ARHGEF6, ARID5A, ARID5B, ARL1, ARSA, ASL, ASPA, ASS1, ATF5, ATF6, ATP1B3, ATP4A, ATP6V1D, AXL, B2M, B3GAT2, BCAM, BCAP31, BCL2L2, BDNF, BEAN1, BHLHE40, BLVRB, BMP4, BMX, BTD, BTN3A1, BTN3A2, BTN3A3, C1R, C1S, C2, C2CD2, C6, CA4, CA7, CACNA1A, CALB2, CALCA, CALCR, CAMK1G, CAPN2, CAPN3, CAPN6, CAPNS1, CASP1, CASP4, CAST, CCDC28A, CCDC69, CCDC85B, CCDC86, CCDC9, CCL8, CCN1, CCN2, CCND2, CCND3, CCNH, CCPG1, CCS, CD14, CD163, CD164, CD1D, CD300A, CD300C, CD302, CD33, CD40, CD53, CD58, CD59, CD63, CD68, CD81, CDA, CDC37, CDC42EP1, CDC42EP2, CDH19, CEACAM1, CEBPB, CEBPD, CEMIP, CEP112, CFD, CFH, CFI, CFLAR, CGA, CHI3L1, CHIT1, CHPF, CHRDL1, CHST3, CIB1, CLEC11A, CLEC2B, CLIC1, CNN1, COL10A1, COL14A1, COL8A1, COL9A3, COLGALT2, COMP, CPNE6, CPQ, CPS1, CPZ, CRABP1, CRACDL, CREB3L1, CREG1, CREM, CRH, CRIM1, CRLF1, CRTAP, CRYAB, CRYBB1, CRYZ, CSF1R, CSF3R, CSHL1, CSN2, CSPG4, CSRP1, CST3, CTBS, CTNNAL1, CTRB2, CTSA, CTSD, CTSL, CTSO, CX3CL1, CXCL1, CXCL12, CXCL2, CXCL8, CYP1A1, CYP1B1, CYP2C9, DAAM2, DAB2, DAP, DDR2, DENND2B, DES, DGKA, DHH, DHRS3, DHRS7, DIRAS3, DNASE1L1, DNASE2, DNMBP, DNPEP, DOCK1, DOCK9, DOK1, DUSP4, DUSP5, DUSP6, DYNLT3, DYRK3, ECD, ECM1, ECM2, EDEM1, EDNRA, EFEMP1, EFEMP2, EFNA2, EFR3A, EGR1, EGR2, EGR3, EGR4, EMILIN1, EML2, EMP2, ENDOD1, ENG, ENTPD1, EPB41L2, EPHA2, EPHB1, EPS8, ERG, ESRRA, ETS1, ETV1, ETV4, ETV5, ETV6, F13A1, F3, FADS3, FAH, FAM107A, FAM114A1, FAM13A, FAP, FAS, FBLN2, FCER1G, FCGR1A, FCGR2A, FCGR2B, FCGR3A, FCGR3B, FCGRT, FCN2, FERMT2, FES, FETUB, FEZ1, FGF1, FGF12, FGF2, FGF3, FGFR1, FGFR2, FGFR3, FGR, FLNC, FLOT1, FLT1, FLT4, FMO3, FMO4, FMOD, FOLR1, FOLR2, FOSL2, FPR2, FRMD4B, FRMPD1, FST, FSTL3, FUT4, FXYD1, FXYD2, FZD2, FZD6, FZD7, G0S2, GABBR2, GABRA2, GABRE, GADD45B, GALNS, GALNT10, GAS2L1, GAS7, GATA1, GBE1, GBP1, GBP2, GCAT, GDF15, GEM, GGT5, GJA5, GLB1, GLI1, GLRX, GMDS, GNAI2, GNG11, GNG12, GNG7, GORASP1, GPR68, GPRC5A, GPSM3, GPX1, GPX2, GPX3, GRN, GSN, GSTA2, GSTM5, GSTO1, GUCA1B, GUCY1B1, GULP1, GYG1, GYPA, GYPC, GZMB, H2AC6, H2BC12, HAAO, HAS1, HBD, HBEGF, HCRTR2, HGF, HIF1A, HIPK3, HLA-A, HLA-F, HLA-G, HMG20B, HMGCL, HNMT, HOXA4, HOXB3, HPCAL1, HPGD, HS3ST1, HSD17B1, HSD17B8, HSF4, HSPA1A, HTATIP2, HTR2A, HTRA1, ID1, ID3, ID4, IDH3A, IER3, IFI16, IFI27, IFI35, IFITM2, IFITM3, IGF2R, IGFBP4, IGFBP6, IGL, IKBKG, IL10RA, IL13RA1, IL13RA2, IL15RA, IL17RA, IL1B, IL1R1, IL1R2, IL1RAP, IL1RN, IL4R, IMP4, INSIG1, INSL3, IQGAP1, IQGAP2, IRAK3, IRF1, IRF5, ISLR, ITGA3, ITGA5, ITGA6, ITGA7, ITGA9, ITGAM, ITGB1, ITGB3, ITGB4, ITGB7, ITIH1, ITM2B, ITPKA, ITPKB, ITPR1, ITPR3, JUNB, KANK3, KCND3, KCNMA1, KDELR3, KIF1C, KIFC3, KLF4, KLF5, KLF9, KLHL21, KLK6, KRT1, KRT13, KRT32, KRT6A, KXD1, LAIR1, LAMA2, LAMB2, LAMB3, LAMP2, LCAT, LCN1, LDHA, LDLR, LGALS1, LGALS3, LILRB3, LILRB4, LMOD1, LMX1B, LOX, LPIN2, LRP10, LRRC32, LSAMP, LTBP1, LTBP2, LTBP4, LTBR, LTF, LTK, LUM, LY96, LYL1, LYZL6, MAF, MAFF, MALL, MAMLD1, MAN2A1, MAOB, MAP1A, MAP4, MAP4K2, MAPKAPK2, MAPKAPK3, MARCO, MBD2, MBNL1, MBOAT7, MEF2B, MEOX2, MERTK, METTL1, MFGE8, MGLL, MGP, MGST2, MIA, MIA2, MICA, MICAL2, MID1, MINAR1, MME, MMP14, MMP2, MNDA, MOXD1, MPZ, MR1, MRC2, MSX1, MT1A, MT1E, MT1F, MT1G, MT1H, MT1X, MT2A, MT3, MTMR11, MUC3A, MUC4, MUC5AC, MVP, MX2, MXRA8, MYDGF, MYH9, MYL9, MYO1D, MYO1E, MYO5A, NAAA, NAGPA, NBEAL2, NBL1, NCF4, NDUFA1, NECTIN2, NEFH, NEFL, NEFM, NEU1, NF2, NFIC, NFIX, NGF, NGFR, NKX2-8, NMI, NNMT, NOP16, NOS1, NOS3, NPPB, NPR1, NPTN, NPTX1, NQO1, NQO2, NR1H2, NR2F1, NR2F2, NR3C1, NR3C2, NR4A1, NR4A2, NR4A3, NRGN, NRXN3, NSMAF, NT5E, NTS, NUCB1, NUCB2, NUPR1, OAZ1, OCEL1, OPLAH, OPRM1, OSBPL1A, OSM, OSMR, OSTF1, P2RY14, P2RY6, P3H4, P4HA1, P4HA2, PADI2, PAEP, PAFAH1B2, PAM, PAMR1, PARM1, PARN, PARP3, PARP4, PARVB, PAX4, PBXIP1, PCCB, PDE1A, PDE4B, PDE4C, PDE4D, PDE5A, PDE8B, PDGFA, PDGFB, PDGFRA, PDGFRB, PDGFRL, PDIA5, PDK3, PDLIM1, PDLIM4, PDPN, PDXK, PEA15, PENK, PFKFB3, PGAM1, PGK1, PHGDH, PHLDA2, PIGB, PIM2, PIR, PKP3, PLA2G2A, PLAAT3, PLAAT4, PLAT, PLAUR, PLCD1, PLCE1, PLCG2, PLEC, PLIN3, PLK3, PLOD1, PLOD3, PLP2, PLPP1, PLPP3, PLS3, PLTP, PNOC, PNPLA6, POLD4, POLR2L, POMC, PON2, PON3, PPARD, PPEF1, PPP1R15A, PPP2R5A, PRDX6, PRELP, PRG2, PRKCG, PRNP, PROC, PROCR, PROS1, PRSS23, PRTN3, PSMB10, PSMB8, PSMB9, PTAFR, PTGES, PTGIR, PTGIS, PTGS1, PTPN13, PTPN18, PTPRE, PTPRG, PTPRK, PTPRM, PTPRZ1, PVR, PXDC1, PYGL, PYY, QPRT, QSOX1, RAB11FIP5, RAB13, RAB27A, RAB31, RAB32, RAB4B, RAI14, RALB, RAP1A, RAP1GAP, RARB, RARG, RARRES1, RARRES2, RBP4, RBPMS, RCN1, REG1B, RELN, RENBP, RET, RGL1, RGS16, RGS19, RGS2, RGS6, RHBDF1, RHOC, RHOD, RHOG, RIN1, RIT2, RNASE1, RNASE4, RNASE6, RNH1, RPGR, RPL3L, RPS6KA4, RRAS, RRBP1, RRP12, RUNX1, RUNX2, RXRA, S100A10, S100A11, S100A13, S100A2, S100A4, S100A8, S100A9, S100B, SAMHD1, SBNO2, SCN1B, SCO2, SDC4, SDCBP, SDHD, SEC22B, SEC23A, SECTM1, SELE, SELENBP1, SELENOW, SEMA3B, SEMA3C, SERPINA1, SERPINA3, SERPINB1, SERPINB2, SERPINB8, SERPINE1, SERPINF1, SERPINF2, SERPING1, SERPINI1, SFRP4, SGK1, SH2B3, SH3BGR, SH3BGRL, SH3GL2, SHC3, SIPA1, SIPA1L1, SLC10A3, SLC12A4, SLC16A3, SLC16A4, SLC17A7, SLC18A3, SLC1A5, SLC35A2, SLC38A6, SLC39A7, SLC46A3, SLC67A1, SLC7A8, SLC9A1, SLCO2A1, SLCO2B1, SLPI, SMAD3, SMARCA2, SMO, SMOX, SNCG, SNUPN, SNX3, SOD3, SOX10, SOX13, SP100, SP110, SPART, SPINK1, SPON1, SPOUT1, SPP1, SPR, SPRED2, SPRY1, SPRY2, SQSTM1, SRGN, SRPRA, SRPX, SRPX2, SST, ST3GAL4, ST6GAL1, ST6GALNAC2, STAB1, STARD13, STARD5, STARD8, STAT6, STBD1, STC1, STEAP1, STK17A, STOM, STON1, STX3, STX4, STXBP3, SUSD6, SVEP1, SVIL, SYK, SYNPO, SYPL1, TACC1, TAF10, TAL1, TAP1, TBC1D22A, TBX10, TBX6, TBXA2R, TBXAS1, TCF15, TCN2, TEAD3, TFE3, TFPI, TFPI2, TGFB1, TGFB1I1, TGFB3, TGFBR2, TGIF1, TGM2, THBD, THBS1, THBS2, THEMIS2, THY1, TIMP1, TIMP4, TK2, TKT, TLN1, TLR2, TM4SF1, TMED10, TMED9, TMEM109, TMEM158, TMEM47, TMT1A, TNFRSF10B, TNFRSF14, TNFRSF1A, TNFRSF21, TNIP1, TNS2, TOMM34, TOR1AIP1, TP53I11, TPBG, TPP1, TPST2, TRADD, TRAF1, TRAF3IP2, TRAM2, TRIM21, TRIM38, TRIP10, TRIP6, TSLIG3A, TSPAN8, TSPYL2, TTC1, TUBA4A, TWF2, TYR, TYROBP, UBA7, UPP1, USP2, UST, VAMP3, VAMP5, VASP, VCL, VDAC1, VDR, VEGFC, VGF, VIM, VIP, VNN2, VSIG4, VTI1B, WARS1, WASF3, WDR1, WNT10B, WNT6, WWTR1, XYLT1, YBX3, ZBTB25, ZBTB7A, ZCCHC24, ZFP36L1, ZPR1, ZYX

Column: 1476-4598-12-70-S2.xlsx-Wang_23_up-Gene_ID
Genes (937): ABCB7, ABCC1, ABCE1, ABLIM1, ACAA2, ACP1, ACTL6A, ACVR2B, ACY1, ADAMTS3, ADGRA3, ADM, ADSL, AHCY, AHSA1, AIMP1, AIMP2, AKAP1, ALAS1, ALDH1B1, ALDH6A1, ALG3, ALG8, ALK, ALMS1, AMH, AMOTL2, ANAPC13, ANAPC5, ANGEL1, ANP32A, ANP32B, ANP32E, APEX1, APRT, ARF4, ARHGAP29, ARHGEF10, ARHGEF2, ARIH2, ARMC6, ASAP2, ASCL1, ASS1, ATF4, ATIC, ATM, ATP10D, ATP13A3, ATP1B3, ATP2B1, ATP5MC2, ATP5ME, ATP5MJ, ATP5PF, ATP6V0A2, ATR, AURKB, B4GALT4, BAG5, BAMBI, BAZ1A, BCL7A, BDH1, BEX4, BID, BMP7, BMS1, BOLA2, BOP1, BRCA1, BRD3, BRPF1, BTF3, BUB1, BUB1B, BYSL, C1QBP, C2CD2, C2orf72, CACNA1E, CAD, CALCB, CAMK1, CAMKK2, CAND1, CAPN15, CAPRIN1, CBFA2T3, CBLN1, CBS, CCDC85B, CCDC86, CCNB1, CCNB2, CCNE1, CCNH, CCNI, CCT2, CCT3, CCT4, CCT5, CCT7, CCT8, CD55, CDC123, CDC25A, CDC42EP3, CDK10, CDK2AP1, CDK4, CDK7, CDT1, CDV3, CDYL, CEBPZ, CELF1, CENPA, CENPE, CENPF, CETN3, CFDP1, CHAF1A, CHD1, CHEK2, CHERP, CITED1, CKAP4, CKB, CKS2, CLASRP, CLK2, CLNS1A, CLTA, CNBP, CNIH1, CNPY3, COA1, COL13A1, COLGALT2, COLQ, COMMD4, COPS2, COX4I1, COX5A, COX7B, COX7C, CPT1B, CRABP1, CRABP2, CREBZF, CRTAP, CRY1, CS, CSRP2, CTBP1, CUL5, CUX2, CYFIP1, CYP2E1, DACH1, DAP3, DAXX, DBP, DCBLD2, DCTD, DDN, DDR2, DDX1, DDX10, DDX11, DDX21, DDX23, DDX39A, DDX49, DEK, DGKZ, DHFR, DHODH, DHX15, DHX30, DHX9, DIAPH1, DIMT1, DKC1, DLG3, DLGAP5, DLX5, DNMT1, DOC2A, DOK5, DPY19L4, DRD4, DUSP4, DUT, DYRK3, DZIP1, E2F3, ECD, EED, EEF1B2, EEF1G, EFS, EHMT2, EI24, EIF1AX, EIF2B2, EIF2B5, EIF2S1, EIF2S2, EIF3B, EIF3D, EIF3E, EIF3F, EIF3H, EIF3M, EIF4A1, EIF4B, EIF4G1, EIF5, ELK1, ELOVL5, ENOSF1, ENTREP3, EPRS1, ERCC1, ERG28, ERH, ETF1, ETFA, ETV1, EXO1, EXOC3, EXOSC2, EXOSC7, F12, F2R, FAM110B, FAM13A, FAM169A, FANCA, FARSA, FASN, FBL, FEN1, FES, FEV, FEZ1, FGFR1, FKBP4, FLAD1, FLNB, FNBP4, FOXC1, FOXN3, FRG1, FRMD4B, FUBP1, FUBP3, FXN, FXR1, FZD2, FZD6, G3BP1, GABRA5, GABRB3, GAK, GAL, GART, GCDH, GCHFR, GCN1, GDI2, GFRA2, GGCT, GJC1, GLA, GLB1, GLB1L2, GLDC, GMDS, GMPS, GNG4, GNPAT, GOT2, GPN1, GPR19, GRAMD4, GRB14, GREB1, GSPT1, GSTO1, GTF2E2, GTF2F1, GTF2F2, GTF2H3, GTF3C2, H1-10, H2AX, H2AZ1, HARS1, HCFC1, HDDC2, HDGF, HDLBP, HIF1A, HINT1, HLTF, HMGA1, HMGB2, HMGB3, HMGN1, HNRNPA0, HNRNPA1, HNRNPA2B1, HNRNPAB, HNRNPC, HNRNPD, HNRNPDL, HNRNPH3, HNRNPM, HOMER1, HOXD10, HOXD3, HOXD4, HOXD8, HOXD9, HS3ST1, HSD11B2, HSP90AA1, HSP90B1, HSPA4, HSPA8, HSPA9, HSPBP1, HSPD1, HSPE1, HUWE1, HYAL2, IARS1, IARS2, ICA1, IDH2, IFRD2, IGBP1, IGF2BP3, IGFBP2, ILF2, ILF3, IMP4, IMPDH2, INPP5E, INTS10, IPO5, IPO7, IQCB1, IQSEC1, IRAK1, IRX5, IVNS1ABP, JADE3, JRK, KARS1, KATNB1, KDELR1, KEAP1, KHDC4, KIF14, KMT2A, KNTC1, KXD1, LAPTM4B, LARP4, LARS2, LAS1L, LBR, LDHA, LDHB, LDOC1, LETMD1, LIAS, LIG1, LIG3, LMNB2, LMO3, LPGAT1, LRBA, LRP3, LRPPRC, LSM14A, LSM3, LSM5, LSM6, LSM7, LTA4H, LYRM1, LYSET, MACROH2A1, MAD2L1, MAK16, MAN2C1, MANF, MAP3K13, MAPK1IP1L, MARK3, MCM2, MCM3, MCM4, MCM5, MCM7, MDK, MDN1, ME2, ME3, MED12, MED6, METAP1, METAP2, METTL1, METTL13, METTL18, MINPP1, MMP2, MMS19, MNAT1, MPHOSPH10, MPHOSPH6, MPHOSPH9, MPST, MRE11, MRPL12, MRPL23, MRPL3, MRPL33, MRPL58, MRPL9, MRPS27, MT4, MTA1, MTFR1, MTHFD1, MTHFD2, MTIF2, MTREX, MYB, MYCN, MYOZ3, MZF1, NACA, NAE1, NALF2, NAP1L1, NBEAL2, NCAN, NCAPD2, NCAPD3, NCAPH, NCBP1, NCBP2, NDUFAB1, NDUFAF3, NDUFB5, NEDD8, NELFA, NEMP1, NEUROD1, NFASC, NFATC3, NFIB, NFX1, NFYA, NFYB, NGDN, NHLH2, NHP2, NIPSNAP1, NKRF, NKTR, NME2, NME4, NMU, NOAZFP, NOLC1, NONO, NOP16, NOP2, NPM1, NPM3, NPRL2, NPY2R, NR1D2, NR2F1, NRG2, NRGN, NRIP1, NSA2, NSD2, NSMAF, NTHL1, NUCLEOLIN, NUMB, NUP133, NUP153, NUP155, NUP160, NUP188, NUP210, NUP42, NUP50, NUP93, OBSL1, OCLN, ODC1, OIP5, ORC2, OSBPL1A, OXA1L, OXSR1, P2RX5, PA2G4, PABPC1, PAICS, PAPSS1, PAQR3, PARP1, PCCB, PCLAF, PCOLCE, PDCD11, PDE3B, PDGFRA, PDIA6, PDS5A, PDZRN3, PENK, PER2, PES1, PFAS, PFDN6, PFKM, PFN2, PGK1, PGRMC1, PHB2, PHGDH, PHKA2, PHKB, PIGA, PIK3CA, PIK3R2, PKD2, PLCE1, PLK1, PLK4, PLOD2, PMAIP1, PNN, PNO1, POLA1, POLA2, POLD1, POLD2, POLE, POLE2, POLE3, POLG2, POLR1C, POLR2F, POLR2H, POLR2I, POLR3D, POP7, PPAT, PPID, PPIF, PPM1G, PPM1H, PPP1CC, PPP2R2A, PPP2R5E, PPRC1, PPWD1, PRDX4, PRDX6, PRIM1, PRKCI, PRKDC, PRKX, PRMT1, PRMT3, PRPF3, PRPF40A, PRPS1, PRPS2, PRR3, PRRC2C, PRRG1, PSMA1, PSMA3, PSMB4, PSMB5, PSMC6, PSMG1, PTBP1, PTDSS1, PTGIS, PTMA, PTPN2, PTPRR, PTX3, PUM3, PWP1, PWP2, PYCR1, QPRT, RAB33A, RAB4A, RAB5A, RABEPK, RAD1, RAD50, RAD54L, RAD54L2, RAD9A, RAF1, RAI14, RAN, RANBP1, RARS1, RBBP8, RBM10, RBM15B, RBM19, RBM3, RBM34, RBM39, RBM4, RBM6, RBMX, RBMX2, RCN1, RCN2, RET, RFC4, RHOBTB3, RIDA, RLIG1, RMND5A, RNASEH2A, RNF13, RO60, ROCK2, RPIA, RPL10, RPL10A, RPL12, RPL13, RPL13A, RPL14, RPL15, RPL17, RPL18, RPL23, RPL24, RPL27A, RPL3, RPL31, RPL32, RPL34, RPL35, RPL36AL, RPL37, RPL38, RPL39L, RPL4, RPL41, RPL7, RPL9, RPLP0, RPLP1, RPLP2, RPP14, RPP40, RPS11, RPS13, RPS15, RPS15A, RPS16, RPS17, RPS2, RPS20, RPS21, RPS24, RPS25, RPS3, RPS3A, RPS4X, RPS5, RPS6, RPS7, RPS9, RRAS2, RRM1, RRM2, RRP12, RRP1B, RRP9, RRS1, RSL1D1, RSRC2, RUVBL1, RUVBL2, RYK, SACM1L, SACS, SAP30, SART1, SATB1, SATB2, SCAP, SCML2, SEC13, SEL1L, SERP1, SET, SETD2, SETDB1, SF3B3, SH3GL3, SH3YL1, SHC3, SHMT2, SIAH2, SIGMAR1, SIVA1, SIX3, SKP2, SLBP, SLC16A1, SLC16A6, SLC18A3, SLC19A1, SLC1A5, SLC20A1, SLC25A14, SLC25A20, SLC25A3, SLC25A36, SLC25A5, SLC27A2, SLC29A2, SLC30A3, SLC33A1, SLC37A4, SLC39A6, SLC43A1, SLC4A7, SLC5A6, SLC6A15, SLC6A8, SLC7A1, SLIT1, SMARCA5, SMARCC1, SMC1A, SMC3, SMC4, SMG1, SMN1, SMURF2, SNAPC1, SNAPC3, SNRNP200, SNRPA, SNRPA1, SNRPB, SNRPB2, SNRPD2, SNRPD3, SNRPE, SNRPF, SNRPG, SNW1, SOCS2, SORD, SPAST, SPON1, SPRED2, SQLE, SREK1, SRGAP2, SRP72, SRPK1, SRRT, SRSF1, SRSF2, SRSF3, SRSF6, SRSF7, SRSF9, SSB, SSBP1, SSR2, SSR4, SSRP1, ST13, ST3GAL6, ST6GAL1, STAU2, STC1, STK24, STOML2, STRAP, SUB1, SUPV3L1, SYNCRIP, TADA3, TAF1, TAF1B, TARS1, TATDN2, TBC1D30, TBCA, TBCE, TBL1X, TBL3, TBX2, TCERG1, TCF3, TDG, TEAD4, TENM4, TENT4A, TFAM, TFAP4, TFRC, TGIF2, THOC1, THOC2, THOP1, THUMPD1, TIAM1, TIMELESS, TKT, TMEM115, TMEM131L, TMEM158, TMEM243, TMEM97, TMX1, TNFRSF10B, TNPO1, TOMM20, TOMM40, TOMM70, TOP1, TOP2B, TP53, TRA2B, TRAIP, TRAP1, TRAPPC2B, TRAPPC6A, TRIM28, TRIM44, TRIM9, TRIP13, TRMT1, TROAP, TSFM, TSLIG3A, TSPAN6, TSR1, TTC3, TTLL12, TWIST1, TXNL1, TXNL4A, TYMS, U2AF1, UBA2, UBAC1, UBE2E1, UBE2S, UBXN7, UBXN8, UCK2, UGDH, UGT8, UMPS, UNG, UQCRFS1, URB2, URI1, USP10, UTP18, UTP25, UTP3, VARS1, VCAN, VDAC1, VDAC2, VEGFD, VGF, VIP, VRK1, VTI1B, WDR43, WDR46, WDR77, WDR82, WEE1, XPC, XPOT, YES1, YLPM1, YY1, ZBED4, ZBTB39, ZC3H14, ZC3H15, ZKSCAN7, ZMYM3, ZNF101, ZNF124, ZNF146, ZNF195, ZNF22, ZNF239, ZNF263, ZNF32, ZNF43, ZNF529, ZNF536, ZNF7, ZNF84, ZPR1

Column: 1476-4598-12-70-S2.xlsx-Wang_34_up-Gene_ID
Genes (957): ABCA8, ABCC3, ABLIM3, ACAA1, ACADS, ACADVL, ACHE, ACOT13, ACP2, ACVR1, ACVRL1, ACYP2, ADAM15, ADAM23, ADAMDEC1, ADAMTSL3, ADARB1, ADCY3, ADCYAP1, ADGRF5, ADGRG6, ADH1A, ADH1B, ADH1C, ADIRF, AEBP1, AFF1, AHNAK, AHNAK2, AHR, AIF1, AKAP13, AKR1C3, ALDH1A1, ALDH1A3, ALDOC, ALOX15B, ALOX5, ALOX5AP, AMIGO2, AMPD2, ANG, ANKRD6, ANXA1, ANXA11, ANXA2, ANXA4, ANXA5, ANXA6, ANXA7, AOAH, AP3B1, APLP2, APOC1, APOD, APOE, APOL1, APP, ARAP1, ARF3, ARHGAP1, ARHGAP12, ARHGDIB, ARHGEF15, ARHGEF6, ARID5A, ARID5B, ARL1, ARL6IP5, ARSA, ATF3, ATG4A, ATP1A1, ATP1B1, ATP2B4, ATP6AP2, ATP6V0B, ATP6V0C, ATP6V0E1, ATP6V1B2, ATP6V1C1, ATP6V1E1, ATP9B, ATXN1, AUH, AVIL, AXL, B2M, B3GALT4, BAIAP3, BCAR3, BCL2L2, BCL6, BDKRB2, BEAN1, BHLHE40, BIRC3, BLCAP, BLNK, BLVRB, BMP4, BSCL2, BST1, BST2, BTBD8, BTD, BTG2, BTK, BTN3A1, BTN3A2, BTN3A3, C1QB, C1R, C1S, C7, CACNB2, CALCOCO2, CALCR, CALD1, CAMK1G, CAMTA1, CAMTA2, CAP1, CAP2, CAPG, CAPN2, CAPN3, CAPNS1, CAPZB, CASP1, CASP4, CASP8, CASP9, CAST, CBX7, CCDC28A, CCDC69, CCL2, CCL3, CCN1, CCN2, CCND2, CCND3, CCPG1, CCSER2, CD14, CD151, CD163, CD164, CD1D, CD300A, CD302, CD33, CD37, CD44, CD46, CD48, CD52, CD53, CD58, CD59, CD63, CD68, CD69, CD74, CD81, CD83, CD9, CDC42, CDC42EP1, CDH18, CDH19, CDHR1, CDKN1A, CEBPA, CEBPB, CEBPD, CFH, CFI, CFLAR, CHD5, CHI3L1, CHPF, CHST3, CIB1, CITED2, CLEC2B, CLIC1, CLSTN1, CLSTN3, CLU, COL14A1, COL15A1, COPS7A, CORO2B, COX7A1, CPE, CPNE6, CPQ, CPVL, CREB3L2, CREBL2, CREM, CRIP2, CRYAB, CRYBG3, CRYZ, CSF1R, CSF2RB, CSRP1, CST3, CSTA, CTBS, CTSA, CTSD, CTSH, CTSL, CTSO, CX3CL1, CX3CR1, CXCL12, CXCL2, CXCL8, CYB5R1, CYB5R3, CYBB, CYRIA, DAAM2, DAB2, DAP, DAPK1, DDIT3, DENND2B, DENND3, DEPP1, DGKA, DHRS3, DIRAS3, DISC1, DLC1, DMTN, DNAJB2, DNAJC16, DNASE1L3, DNMBP, DOCK2, DOCK3, DOCK9, DPYD, DST, DUSP1, DUSP14, DUSP3, DUSP5, DUSP6, DYNC1I1, DYNLT3, ECE1, ECM1, ECM2, EDEM1, EDNRA, EFCAB14, EFEMP2, EFHD1, EFR3A, EGFR, EGR1, EGR2, EGR3, EML2, EMP1, EMP2, ENDOD1, ENG, ENTPD1, EPB41L2, EPB41L3, EPHA2, EPHX1, EPS15, EPS8, ERBB3, ETV6, EVI2B, F13A1, F3, FADS3, FAIM2, FAM114A1, FBLN5, FBXO9, FCER1G, FCGR2A, FCGR2B, FCGR3A, FCGR3B, FCGRT, FGF1, FGFR1, FGL2, FGR, FILIP1L, FKBP9, FLII, FLOT1, FMNL1, FMO3, FMOD, FOLR2, FOS, FOSB, FOSL2, FOXO1, FPR2, FPR3, FRY, FSTL3, FUCA1, FUT4, FXYD1, GABARAPL1, GABRE, GADD45A, GADD45B, GAS2L1, GAS7, GBE1, GBP1, GBP2, GCH1, GDF15, GEM, GGT5, GLRB, GLS, GMFG, GNAI2, GNG11, GNG12, GORASP1, GPM6B, GPNMB, GPR183, GPRC5B, GPSM3, GPX3, GRB10, GRN, GSAP, GSN, GSTA2, GUCA1A, GUCY1B1, GYG1, HABP4, HBEGF, HCK, HCLS1, HEG1, HERPUD1, HES1, HIPK3, HIVEP1, HIVEP2, HLA-A, HLA-DMA, HLA-DMB, HLA-DPA1, HLA-DPB1, HLA-DQA1, HLA-DRA, HLA-DRB4, HLA-E, HLA-F, HLA-G, HMGCL, HNMT, HSPA12A, HSPA2, HSPB1, HTATIP2, HTRA1, ID1, ID3, IDH3A, IER3, IFI16, IFI27, IFI30, IFI35, IFI44, IFI44L, IFI6, IFIT1, IFIT2, IFIT3, IFITM1, IFITM2, IFITM3, IFNGR1, IGF2R, IGFBP4, IGFBP5, IGFBP6, IGFBP7, IKZF1, IL10RA, IL13RA1, IL13RA2, IL18, IL1B, IL1R1, IL1R2, IL1RAP, IL1RN, IL27RA, IL2RG, IL4R, IL6ST, IL7R, INPP1, INSIG1, IQCK, IQGAP1, IQGAP2, IRAK3, IRF1, IRF5, IRF7, IRF8, IRF9, ISCU, ISG15, ISLR, ITGA3, ITGA6, ITGA7, ITGAV, ITGB1, ITGB2, ITGB4, ITK, ITM2B, ITPKB, ITPR1, ITPR3, ITSN2, JADE2, JAG1, JAK1, JCAD, JCHAIN, JUNB, KANK3, KCNAB2, KCND3, KCTD12, KCTD7, KIAA0319, KIAA0513, KIF13B, KIFC3, KLF4, KLF5, KLF6, KLF9, KLHL21, KRT17, LAIR1, LAMA2, LAMA4, LAMB2, LAMP1, LAMP2, LAMP3, LAPTM5, LCP1, LCP2, LEF1, LGALS1, LGALS3, LGALS9, LGMN, LILRB3, LILRB4, LIPA, LMNA, LMO2, LPCAT4, LPIN2, LPL, LPXN, LRP10, LRPAP1, LRRC32, LRRFIP1, LSP1, LST1, LTBP1, LTBP2, LTBR, LUM, LY86, LY96, LYST, LYZ, MACF1, MAF, MAFF, MAL, MALL, MAMLD1, MAN2A1, MAN2A2, MAN2B2, MAP1A, MAP1LC3B, MAP2K1, MAP3K5, MAP4, MAPK3, MARCHF2, MATN2, MBD2, MBNL1, MBOAT7, ME1, MED8, MEF2C, MEOX2, MERTK, MFGE8, MFN2, MGAT1, MGLL, MGP, MIA, MICAL2, MICB, MID1, MINK1, MKNK1, MNDA, MOXD1, MPPE1, MPZ, MSC, MSL1, MSN, MT1H, MT2A, MTMR11, MVP, MX1, MX2, MYH9, MYL9, MYLK, MYO10, MYO1D, MYO1F, MYO5A, N4BP2L1, NAAA, NADK, NAV3, NBL1, NCALD, NCF4, NCSTN, NDEL1, NDRG1, NEBL, NEDD4, NEK7, NEU1, NFE2L1, NFE2L2, NFKBIE, NGF, NGFR, NMI, NOTCH4, NPC2, NPTN, NPTX1, NQO2, NR2F2, NR3C1, NR4A1, NR4A2, NR4A3, NRG1, NRXN3, NSF, NT5E, NTRK1, NUCB1, NUPR1, OAS1, OAS2, OAT, OAZ1, OLFML2A, OPTN, OSMR, OSTF1, P2RY14, P4HA2, PAM, PAMR1, PARM1, PARP4, PBXIP1, PCSK1, PDE1A, PDE4B, PDE4D, PDE8A, PDE8B, PDGFA, PDGFB, PDGFRB, PDLIM1, PDLIM5, PEA15, PENK, PHLDA2, PIAS3, PIGB, PIK3IP1, PIM2, PINK1, PITPNM1, PJA2, PLAAT3, PLAAT4, PLAT, PLCB2, PLCG2, PLEC, PLEK, PLEKHB2, PLEKHM2, PLEKHO2, PLIN3, PLK2, PLK3, PLOD1, PLOD3, PLP1, PLP2, PLPP1, PLPP3, PLPPR4, PLS3, PLSCR1, PLXNC1, PLXND1, PMP22, POLD4, PON2, PPARD, PPFIBP2, PPP1R15A, PPP2R1B, PPP2R5A, PPP2R5B, PPP3CC, PPT1, PRCP, PRDX1, PRKACB, PRKCB, PRKCD, PROC, PROCR, PROS1, PRSS23, PRUNE2, PSAP, PSMB10, PSMB8, PSMB9, PTGER4, PTGIR, PTGS1, PTK2B, PTN, PTPN18, PTPN22, PTPN6, PTPRC, PTPRE, PTPRH, PTPRM, PTPRN, PTPRZ1, PXDC1, PYGL, QPCT, RAB11FIP5, RAB31, RAB32, RAB4B, RABAC1, RABGAP1L, RAC2, RALB, RAMP3, RAP1A, RAP1GAP, RARRES1, RCAN1, RCAN2, REEP5, RELB, RELN, RENBP, RFK, RFTN1, RGL1, RGS1, RGS16, RGS19, RGS2, RHOC, RHOG, RHOQ, RIN1, RIN2, RIPK2, RIPOR2, RIT2, RNASE1, RNASE4, RNASE6, RNF11, RNF19B, RNF6, RNH1, ROM1, RPS6KA2, RPS6KA4, RRAS, RSAD2, RSRP1, RSU1, RUNX3, RXRA, S100A10, S100A11, S100A13, S100A4, S100B, SAMD4A, SAMHD1, SASH1, SASH3, SAT1, SCG2, SCN1B, SCP2, SDC3, SDC4, SDCBP, SDHD, SECTM1, SELENOP, SELENOW, SELL, SELPLG, SEMA3C, SERINC1, SERINC3, SERPINA1, SERPINA3, SERPINB1, SERPINB2, SERPINB6, SERPINB8, SERPINE1, SERPINE2, SERPING1, SERPINI1, SFRP1, SGCE, SGK1, SH2B3, SH3BGR, SH3BGRL, SIK1, SIPA1, SIPA1L1, SKAP2, SLA, SLC12A4, SLC16A3, SLC16A4, SLC1A3, SLC2A3, SLC30A1, SLC31A2, SLC38A6, SLC46A3, SLC7A7, SLC7A8, SLC9A1, SLCO2A1, SLCO2B1, SNCG, SNX3, SOD2, SOD3, SORBS3, SOX10, SOX13, SP100, SP110, SPARCL1, SPART, SPOCK2, SPP1, SPRY1, SPTBN1, SQSTM1, SREBF1, SRGN, SRPRA, SRPX, ST3GAL4, ST6GALNAC2, STAB1, STARD13, STARD8, STAT1, STAT3, STAT6, STBD1, STC1, STIM1, STK17A, STOM, STON1, STX3, STX4, STX7, STXBP3, SUSD6, SV2B, SV2C, SVEP1, SVIL, SYK, SYNE1, SYNGR2, SYNGR3, SYNJ2, SYNPO, SYPL1, SYT2, SYT5, TACC1, TAGLN2, TAP1, TAPBP, TBC1D9, TBC1D9B, TBXA2R, TBXAS1, TCF7L2, TDRD7, TEK, TEP1, TFAP2A, TFE3, TFPI, TFPI2, TGFB1, TGFB1I1, TGFBR2, TGM2, TGOLN2, THBD, THEMIS2, THY1, TIMP1, TIMP3, TIMP4, TLE2, TLN1, TLR2, TM2D1, TM4SF1, TMED9, TMEM109, TMEM184B, TMEM47, TMEM59, TMSB4X, TNFAIP3, TNFRSF14, TNFRSF1A, TNFRSF1B, TNFSF10, TNFSF12, TNS2, TOM1, TOM1L1, TPP1, TRADD, TRAF1, TRAK2, TRIM21, TRIM22, TRIM38, TSPYL2, TTC1, TTC39A, TUBA4A, TWF2, TYROBP, UBA7, UBC, UPP1, USP12, UST, VAMP3, VAMP5, VASP, VAT1, VCAM1, VCL, VDR, VEGFC, VIM, VNN2, VPS13D, VSIG4, VSTM4, VWA5A, WARS1, WDR1, WDTC1, WWTR1, XAF1, XYLT1, YBX3, ZBTB16, ZC3HAV1, ZCCHC24, ZEB2, ZFP36, ZFP36L1, ZNF365, ZYX
